Gene lists read by software from the paper's tables and supplementary files (Rummagene). Names were converted to human gene symbols, whatever the organism studied; row order is not kept.

Genes (13): AKT1, CAMK2N1, CDH2, COL3A1, DESI1, ESR1, FOXC2, GNG11, JAG1, KRT14, MMP3, MST1R, PLEK2
Column: oncotarget-09-30821.nxml--Downregulated_genes
Caption: cell motility, a gene expression profiling analysis was performed between shNT and shCSNK1D transduced MDA-MB-2**3**  List of upregulated genes in the PCR array, fold change >1.3gene symbolCOL5A2ERBB3F11RFGFBP1IGFBP4ITGAVKRT7NODALOCLNTGFB3

Genes (13): GEMIN2, RAC1, RGS2, SNAI2, SPP1, TFPI2, TGFB2, TSPAN13, VIM, VPS13A, WNT5A, WNT5B, ZEB1
Column: oncotarget-09-30821.nxml--Unnamed_2

Genes (10): COL5A2, ERBB3, F11R, FGFBP1, IGFBP4, ITGAV, KRT7, NODAL, OCLN, TGFB3
Column: oncotarget-09-30821.nxml--Up-regulated_genes

Paper: PMC6089398
